Paper: PMC12518873 (part 2 of 2)
Source: Rummagene, which extracts columns of genes from supplementary tables. Genes are given as human symbols even where the study used another organism, and not in the table's order.

Column: 41598_2025_19590_MOESM1_ESM.xlsx-Supplementary_Table_3-Supplementary_Table_3_The_targets_of_ICC; 41598_2025_19590_MOESM1_ESM.xlsx-Supplementary_Table_3-Unnamed_2
Genes (1704): CCT2 KRT7 PRKCI ADH1C C9 IL6 SLC25A6 NOX1 EDNRA ADCY10 KIF20B CIDEB RARA NUDT6 XAGE1A MAGEA3 USF1 FASN PRR11 NME4 CYP1A1 HK2 MCM6 IFI27 FUT8 CLEC2B SPANXA1 ELAPOR1 MTAP GCLM HPF1 KRIT1 ARHGEF25 PTBP1 SERPINA1 NAT2 L1CAM MAGEA10 RXRA CENPF PRDM15 RHOG TUBGCP4 TGFBR1 CDC25A DCAF1 TLR9 EPAS1 ARFIP1 SP110 CDH1 TYROBP CARD8 ENTREP3 SOX9 SPANXA2 COQ4 HPX PALB2 HSDL2 CD274 SHH GPT2 G6PC3 FAM156A MAPK9 UBD DAZAP1 ABCC3 MUC1 RPL8 SOX17 ZNF569 MRPL27 HRAS ATG7 FOXA3 DICER1 DBNDD2 CLIC1 IFT172 DYNLRB1 HDC RPL30 TCTN1 NUFIP2 LGALS1 UHRF1 RPS20 PLA2G4A CXCL12 MAOA KRT20 KDM1A SLC22A2 ANKRD17 PTPN21 CCNYL1 ANXA2 FOXO3 TMEM14A GLYAT ST6GALNAC4 ADRM1 KDR ALAD RNF167 BBS4 SIRT3 TGFB1 ARL3 NES CBS GPR35 COL4A5 CD40LG CUTA JARID2 GPX4 STMN1 NGF PLCD1 BCL2 SIAH2 STUB1 MCCC1 METAP2 NADSYN1 CLSTN1 CENPX NEK1 NKX2-1 CDRT15 RAD50 AVPR2 PIH1D2 UBE2M FUT2 CDH17 EDN1 IL6ST RACK1 CAMP CHEK1 ITGA8 CTNNB1 SRSF1 TDRD1 THRSP PROX1 GLI3 MFAP5 RRM2B STXBP5 NF2 IFT88 PTCD3 ATF3 PRKCZ U2AF1L4 TNFRSF1A AIMP2 IDH1 EPS8L3 RBMY1A1 STAT1 ENTPD2 CCNB1 SIK2 ANGPT1 LRRC26 NDUFV2 FTH1 PKM ALDH3B2 RET CX3CL1 FSCN1 MEN1 G6PC1 HDAC1 SRSF3 FUT4 HS6ST1 MEPCE FBXO16 H2AZ1 MAPK14 KLF4 ITGA5 SNRPD2 TCF7L2 ANXA1 E2F1 COL4A3 RBIS BMPR1A AHNAK PRKCA ALX1 CYCS MT3 FOXC2 SLC2A1 PROM1 SLC4A5 KRT19 GMNN DKK3 ELK1 CDK1 MUC17 ASPM DPYD NOS3 MEGF8 EIF4A3 LY96 NRARP RPS11 MYEOV WASF3 PDCD1 CXCR4 SCTR EIF4EBP1 HLA-A LGALS8 MMP9 H4C11 CYB5A TPD52 AURKA RPL18A FASLG FLOT1 REN EGLN3 CDKN2B FOXA1 SLAIN2 HDGF RAD51D CYP8B1 EPHX1 IRF1 HPR UBE2C MUC16 PHB2 ALOX5 ARL13B ABL1 DKK1 RBM14 PRKAR1A CXCL1 EZH2 WWP1 RBBP5 BMPR2 NEIL1 NUF2 DDX3X GALNT12 SLC2A2 FGFR3 EDN3 SMYD3 HDAC6 TOP2A AFAP1L2 PSMG1 BTN3A1 RPL4 IL2 AKT1 FGFR4 KIF12 TMEM100 RUNX3 MALT1 HOXB7 UCHL1 C9orf85 TNC GBA1 ADD3 ODC1 ARL6 TLR4 HMGA1 IL13 CEACAM6 IP6K1 STARD13 ANXA10 INSR TTR TMEM230 NMI POMT2 PARL AQP3 LATS1 WWOX CDX1 TAX1BP3 SHARPIN AJUBA EIF2AK3 IFNAR2 SMPDL3B CPS1 CNOT1 GNAS DNMT3B HSF1 MTG2 RAB3IP CHEK2 USP14 LHX1 MUC13 LGALS3BP PPHLN1 EXOC5 TEP1 RALGPS1 HAMP RAD9A TG MUC4 IMP3 CYP2C19 NOTCH2 NEDD8 DEFB1 IGF2BP3 NOG CRB2 GLI2 ACTA1 PARD3B ATP7B KRT8 BAP1 MARCKS CX3CR1 ALDH1A1 IFT56 MMP7 IL18BP MME ARG1 AGR2 KIF3B ITPR3 TEX264 THY1 CYP2D7 WNT1 TATDN3 FMNL3 CCL19 ERBB4 TCF4 DNAJB1 MITF COL5A1 NPHS1 KAT5 TEK FBXW7 POSTN ATM NONO NOS2 RPL24 ADAM17 SNAI1 PTP4A3 MST1 AOX1 TXNRD1 BCO2 EYA1 MAL2 TPI1 TNFAIP3 ZNF189 CD320 HSP90B1 FECH KLHL20 KRT9 RNF213 CD63 TJP2 ROBO1 RORC NR5A2 PTPN14 FAS TLR7 USP7 TP53 EFNB1 SDCCAG8 TFF1 EIF2S3 PIN1 MELK SIRT5 CXCR2 PCM1 PPARD EEF1D IFNA2 CEACAM1 IGF1 CYP7B1 PPARGC1A PRKAB2 ENPP2 NPHP1 PTRHD1 HSPA9 XPO1 CHI3L1 TMEM256 BID TMEM139 CCR9 MAPK12 ADHFE1 NOTCH1 NAE1 UMOD CCAR1 IL6R PRDX1 PRKCSH GFAP NME7 COPS5 SIX2 DCAF7 FHIT SIL1 HIF1A IDH2 CD82 OFD1 F2 SLC12A1 FABP5 PPP1CB MAP2K1 HMOX1 VHL ATP5F1E CNR1 CYB5R2 HLA-DQB1 SURF6 HPSE GFUS C19orf33 ANGPTL4 ADK ICAM1 MSH5 ID3 BDKRB1 FANCA HAO2 RSPO1 STX5 TMEM67 BEX2 MUC5AC RPGRIP1L MUC3A SKA3 GRB10 TYW5 USP53 ALB PDGFRB STRA6 CALB2 NT5E TFDP1 WNT5A SRGN IP6K2 PICK1 RAB6A GOPC SMARCA4 ARID1A CDH2 FADD GYS2 SERPINH1 CCDC6 MAD2L1 TUBG2 C9orf78 SQSTM1 CCDC198 STYK1 IFT27 INO80 ATG101 NPHP4 NUMB BAAT SIGMAR1 LDLR SMAD3 TFF3 CCNA2 MSH2 MB BCS1L TSPYL1 LEPROT TET2 SERPINB3 TFPI2 CASP14 PTPN3 ATAD2 SCT MIPOL1 VDR BRCA1 ACE IRS1 BECN1 APAF1 FOXA2 CC2D2A RNF8 NMRK1 TRPV4 GRB2 PTK2 PPARA SDE2 TUBB3 LDAF1 CDC14A KHNYN FAM120A ACVR1 ROS1 MED8 ITGB3 MFGE8 PTPRS DNMT1 CORO1C TGFA PARP1 LRRC23 ATP1A3 PPP1R15A DNAH1 TMEM141 DUSP1 FMC1 ACTB APEX1 CD151 PODXL RASGEF1A CEP164 TFR2 RPS19 F5 SAA4 RPL10A EFNB2 CXCL5 CTSB IL4 ONECUT1 SLC25A11 MTSS1 RB1 HMGN3 FOXP3 AIFM3 B9D2 HMGA2 IFT140 OSBP2 NR0B2 ASPH CFTR SPINK1 SLCO1B3 PRKN TUBB4B LIAT1 ACTR10 ANPEP CDK4 SRSF5 TYMS NDRG2 GALNT3 KDM6A CMTM4 CARMIL1 ITIH2 CD44 H2AZ2 SHOC2 ADCY6 DLK1 RAP2B TMEFF2 CYB5D2 JAG1 TMEM216 CASR AANAT LACTB SLIT2 MCTP2 GATA6 AHI1 SOX2 NT5C3A PSKH1 TOP1MT EP300 CLK4 UCHL5 XRCC1 PFDN6 PET100 MAGEA4 AXIN2 AIM2 IGF2 PNN RPL19 ITGA3 MYCN ITGB6 AFP FOSL1 F2R GALNT9 MBD2 HNF4A MTHFR MADCAM1 ADH1A TTYH3 MAPKBP1 SNAI2 FOXM1 WDR83 NUDT8 GBP1 ABCC1 HDAC9 PDLIM2 VIRMA LDHA RPL6 RPL28 CD55 GLIPR1 FUT3 BLCAP YY1 RPL3 AKT3 CYS1 TET1 MCM3AP LIMA1 OPCML ABCA1 MTOR TMEM231 CFHR1 PDIA5 BMP6 MUTYH PDGFRA CEACAM5 TPX2 MMP1 CASP7 CDO1 DCDC2 FLT3 CTRL EPC1 LAPTM4B EPOR RAB34 SIX5 RSPO3 TBX3 CHTF8 DNAJC12 NEMF COQ3 FAT4 SLC25A37 SELL VPS33B LGALS3 RTBDN PUS1 CCR5 CASP3 CYP1A2 THRAP3 UBA52 GOLPH3 NQO1 NTS SEC63 POLE EYA4 DCLK1 PRKACB SAFB HSPA1A CLMN AKR1D1 FAM222B ANXA5 ITGB4 GLP1R CXCR1 TIAM1 HDAC8 CPLANE1 DEFB4A IL1B USP21 GLUL TPD52L1 PRMT7 FH NAT1 CRP NDUFB6 KHDRBS3 IFNA1 AGT TWNK PLA2G2A TNFRSF10A MLF1 MAP7 FOS TEAD1 RPL12 HSPA5 PPIA ZNF792 SPRYD4 METTL1 CDH3 CHRM3 HSPA4 SMO UCP2 SLC4A2 GMPS KRT17 ALPP CD79A PCNA CNRIP1 PIK3CA OSTC TNFRSF9 MKI67 COX5A SFRP1 ANXA4 HHEX MAPK3 F13B MPO MAP2K5 GABRB3 SMPD1 MPC1 SIRT1 FGA RBL1 TMEM107 TCF3 NDUFC1 DSG2 ZCCHC10 BUB1B HAP1 TMEM268 COL1A1 MAPK13 CKAP4 EGF PGR ERBB3 CD36 RAPGEF3 AP1S1 CYP2A6 MMP3 BCL2L1 HGF MZT2B FAH DVL1 S100A6 KIF1B SIRAL1 ABCB1 ESR1 RRAGC HSP90AA1 CALD1 RAB7A TRIM44 DES ALCAM ALAS2 GSTO1 HLA-B YAP1 METTL3 BLOC1S2 OSM HNRNPA1 NIT1 COA8 CTSG CPSF7 STK16 PRSS2 CYB5R3 EBAG9 DLX4 ASMT TAX1BP1 TNFSF10 C12orf57 CYP2C9 CTSD SLC5A5 ATP5MJ HMGCS1 CCNB1IP1 TNNI3K KIF7 SKP2 TBC1D3H GTF2I TSC1 CHML GPBAR1 LEP SULT2A1 MUC6 ACTN2 ITGA2 RPS9 SIRT7 ERCC1 NR1I2 CD2BP2 PRDM2 HBEGF GALNT1 IFT122 KEAP1 ANG MYO5B CXCL3 ANAPC11 AIRE GSTP1 A4GALT MCM7 SNAP23 ZIC5 NF1 ZNF846 PPBP METTL16 CYP7A1 IL10 S100A1 MAT1A PKD1 TP73 RAF1 ZNF789 MLH1 TNF FBXO31 MR1 HP BIRC5 FAP BCL10 GAST CD40 MUC2 GPR176 NFE2L2 ITGB1 GPR55 GDF15 PIK3CB EBF1 TKT PODXL2 ENO1 AGR3 EPO ZNF133 SLC7A5 MED15 SEC61A1 NTHL1 RPLP2 COL4A2 SLC10A1 MMP10 KIAA0586 GEMIN7 PTTG1IP RNF181 NR1I3 ACKR2 CA9 SLC38A4 RBM10 NUAK1 NOTCH4 ABLIM1 BAX GAPDH IRS2 ARHGAP18 SERPINB2 WBP1L NRP1 BRMS1 APLNR S100A4 IL17A RHOC GBA3 SERPINA3 CD14 TOMM22 FIRRM BMI1 CDKN1B COPZ1 MRPL44 ADM TCF7 HRH3 KNG1 PLAUR BICC1 SMAD2 STING1 TPH1 PEX11B WLS PTGES ANO1 KRTCAP3 PRKAG1 FGF2 S100A8 AQP2 EOLA1 PRRC2C HLA-DQA1 PTTG1 DLEC1 ZNF215 MGMT TGFBI GLI1 ERH SOCS3 RPS19BP1 TM6SF2 FANCF TIMMDC1 DDX17 APLN CALR DZIP1L SLC35G2 PDPN SYP PCNT GABPA TCTN2 SCD5 OTC ADI1 NHERF1 S100A9 FAU PIK3CG ZFYVE27 OTUB2 THBD MISP BCL2L11 CLUH CAV1 CYP3A4 STAT3 GLS CXCL8 TRAF6 SEPTIN2 BAK1 MET TWIST1 GJB1 EEF1A2 NFIB PTP4A1 PPIG HPGD PABPC1L PRRG1 VPS29 CDC42 TTC39A HMGB1 PSMD9 CCL25 EXOSC2 CCND1 PMS2 PDCD4 TRIM31 RPL34 THBS1 RNF43 LIN37 SNCA COL12A1 NUP210 SLC3A2 SLC7A11 CEP83 NPHP3 BPI SRRT NCAM1 NR2F2 TYMP CREB1 SDCBP2 OCLN IDNK KYNU LIN28B LASP1 AICDA TFRC TP63 BBS1 CUL2 TIMM10 TLR2 IL33 ARID2 TXN MCM2 AHR PRC1 SLCO1B1 NDFIP1 FLOT2 MMP14 HLA-C EIF3F CHPF AZGP1 ICA1 SEMA4D PSMD10 DMRTC1 CEP170B COL4A1 TSPO RASSF1 CLDN4 TIMP3 RPS6KB1 PRKACG TNIP2 ARPC1B HSPA8 TMEM138 HOXC8 ATP4A RNF13 PLAAT4 EMP1 MX1 WDR35 POLR3H PDGFB FGFR1 ST3GAL1 RTN4 PRSS23 PINX1 SLC51B CDK6 BRCA2 TIMCC LY6E POU5F1 MYC CDH6 CD34 CHCHD10 FGF10 CYP19A1 COX16 LIF CD24 ZCCHC9 ALK DDOST SFN SELE RNASEK ARHGAP21 KRAS PRICKLE1 PROS1 DNAL1 DCN POMGNT1 VIM RPL35A EIF5A2 TRIAP1 NUDT12 GLIS2 SSTR3 OSBPL7 DSG1 RAB8A PRCP ITGA4 AXIN1 ABCB4 HDAC3 UBE2T GSDMB SLC11A2 GRP JAM3 BTRC ZEB1 MOB3B CDKN3 PTEN FBP1 RARB SP100 NFKB1 PDIA4 FGF19 TBCE PTPN11 PAX8 CD8A COMP HOMER1 COX7A2 LGALS9 CBL ZEB2 EGR1 PLK2 UFD1 DHTKD1 MRPL11 BSG ZBTB20 CAPNS1 PDZK1IP1 SLC22A1 COL4A4 KANSL3 SPATA20 TRAF3 GPATCH8 CSF3 LAMC2 IFT43 FLT1 ABCB7 MTF1 EEF1B2 PPARG BAIAP2 TUG1 PRKACA EPHA2 TAC1 SRC PON1 SLC51A CCL5 ARAF RIPK1 CD4 CEP41 ITGA1 MST1R CCN4 CES1 ZNF3 MDM2 PSMA3 PKD2 PDE1C B9D1 ANGPTL8 CDX2 EIF3H CTNNBL1 HMBS TLR3 NRAS MICA ITGAV TIGD2 YTHDF1 TSC2 SET BBC3 AXL CDC42SE2 SLC38A1 HSPB1 HPCAL1 PLK1 CTNNBIP1 LGR5 HFE AOC3 PRSS1 HSD17B11 USP44 PAWR GSTO2 PTGS2 PRTN3 PBLD CYP2E1 ABCG2 AVP SLC29A1 CEP290 PKHD1 UAP1 GNMT TNFSF9 U2AF1 PIK3CD MTA1 AGXT ATRX FLNA VWF BMP7 CTLA4 IRF4 CLDN1 DPT LHPP SLC17A3 ABCC2 ELOVL1 HSP90AB1 PNPLA3 SLC22A10 IL17RA MS4A1 ALDH1A3 UROD RPL41 ITGA6 PTCH1 OVCA2 TPM1 JUN BMP2 CLDN18 DMAP1 NDUFA9 PGF HAVCR1 SSH1 EDN2 NOD2 SLC10A2 BCLAF1 TERT WDR19 TLK1 ZHX1 GTF2F2 CXXC5 MAPK7 CHD1L HHLA2 AMBP HSPG2 RAC1 TFF2 VEGFD HDAC2 PPP1R11 GTF2A2 SPRY2 HTATIP2 AREG EPGN MRM1 BHMT2 PRAF2 FABP4 AKT1S1 CCL3 RECK RRM1 XPA SYN2 CACNA2D3 MCOLN3 ZFYVE19 MBOAT2 CKS1B ACKR3 SMAD7 WDR4 LRP5 TJP1 CTNND1 SEMA7A GPT IFNG CCN2 HIPK3 HBB MAPK8 PYCARD PLAU AP2S1 MICOS10 SLPI WNT9B GAB1 DCTD TGIF1 CKS2 MTTP FEM1B PAX2 RRBP1 PSENEN NFATC2 CCK CPOX CASP8 RAD51AP1 SOX4 FXYD3 CASP9 YBX1 MYO9A ZNF219 NPIPA5 MZT1 CLDN7 NEK9 MLC1 HJV S1PR2 MMP11 RBM11 BMF NEK8 CXCL9 RPLP0 MAP3K1 CDK5 NBN RPA2 UBA3 BBIP1 AGRN NSUN5 RNASET2 G6PC2 S100P COA6 ATP8B1 WTAP SUGP2 LIPA PIK3C2A DAPK1 MAGEA1 RBM47 MDK DNAJC19 EZR EIF5A LAMB3 VTCN1 CCKBR MAF SMAD4 FCGR3A MBP NPHS2 ALG8 RPL10 BCL3 PDGFD ALKBH5 FGFR2 MCL1 IL19 TRAF4 RGS10 KTN1 CTSC KAT2B THBS2 GRN CA1 EGFR CHKA ENG INTS8 IQCB1 WNT2 CAMLG BBS2 SLC25A13 FUBP1 TRIML1 WRNIP1 SATB1 ZNF423 HLA-DRB1 INS KCNN2 MKS1 MASP1 DKC1 HNF1B PBRM1 ABCB8 PRUNE2 GPC1 PNLIP RAPGEF5 URI1 NDUFB7 P2RX7 CYP2D6 FUZ LIMD2 CUL4A LYPD1 IGF2BP1 SPRY4 QSOX1 ABCB11 FOXH1 MSX2 SLC40A1 MECOM IFT52 KITLG F10 ETS1 ADGRE5 NOTCH3 FTL TACSTD2 KRT18 EMX1 GATA3 TMPRSS6 PRDX6 CDKN2A FREM2 PTK7 LTF ADCY5 CDK7 CTNNA1 VEGFC OGG1 HES1 TIMP2 MAP2K2 CDKN1A CCL2 FCMR EPCAM MGP SALL4 GPC3 MAPK1 DMBT1 TNFRSF10B G3BP2 INVS BRAF PROC AQP1 CTAG1B PLVAP DGKA CD68 PRKD1 CA2 GSTM1 ALDOA MYD88 PDGFA GPATCH4 SMARCB1 LRRK2 PDK1 KIT WAC MYO1E DYNC2H1 TGFBR2 RPSA CCT3 MTFP1 NCOA3 CFC1 ANP32E LRG1 SAE1 CEACAM3 ENPP7 EPHB2 OAS1 NUDT1 KIF14 ZSCAN16 RPS16 SPP1 NUDT16 TF TSEN15 SALL1 JUP FMR1 TBK1 AKR1C1 WNT3A ILK F2RL1 MSLN NR3C1 PTGER4 DDB1 PTGS1 LCN2 EIF2AK2 TRIM59 SPARC STK11 ARID4A ATP5F1C TNFRSF25 SLC17A5 IGF1R DLAT AGBL5 XIAP ZNF205 CFLAR ERBB2 SLC39A7 CCN3 OPTN LCK ANGPT2 SIRT2 LUC7L TSC22D1 PKD1L1 CES2 WWTR1 PARK7 S100A11 MAPK6 FOXO1 CHGA MEAK7 FOXP1 TIMP1 GGT1 ATP5MF KLRK1 VEGFA IL22 LOX BACC1 PAFAH1B1 TMED2 HNF1A AURKB DERPC PPM1A MTHFD2 DLL4 EIF4E GSK3B SSX2B PMM2 ELANE NR1H4 NDUFAF5 CYREN PECAM1 RPL38 NEDD4 LOXL2 MMP2 SEPSECS WNT7B HLF TUBGCP6 CD276 TMEM237 FLT4 USP22 ECM1 ELAVL1 ABR NR1H2 GANAB SP140 F7 H1-6 SERPINB5 ANKS6 SP1 DLC1 MSH6 CP CISH SST GADD45A CBX5 RPS7 APC B2M TTC21B HSPB8 SPRR2A PTGER3 MYH1 CD47 ULK1 NOP16

Column: 41598_2025_19590_MOESM1_ESM.xlsx-Supplementary_Table_4-Supplementary_Table_4_The_Stress_Degree_Betweenness_Centrality_values_of_the_PFOA_ICC_targets; 41598_2025_19590_MOESM1_ESM.xlsx-Supplementary_Table_4-Unnamed_2; 41598_2025_19590_MOESM1_ESM.xlsx-Supplementary_Table_4-Unnamed_4
Genes (440): RPL8 TNFSF10 TEX264 SLC25A11 PROS1 ABCC2 NR1H4 NOX1 RBM14 AFAP1L2 SNRPD2 GOPC TET1 BAIAP2 CALD1 ARG1 CTSB ITGA2 AGXT PIK3C2A OAS1 FOXA1 CCND1 MTTP CXCR4 GSTO2 CYP1A2 TWNK OCLN KRT19 SMAD3 UCP2 HSPB1 AOC3 MMP7 SPRY4 ITGA6 ANXA5 CDKN1B TP63 SMPD1 IL1B HIF1A SAFB TLR4 SET FABP4 GPX4 ARAF NQO1 CYP19A1 ERBB3 RPL6 HP CDK1 HDC LGALS8 MMP2 TMEM230 VPS29 HSPA4 ATF3 NOS3 NR1I2 IL10 ID3 CXCL9 RPS20 NR1H2 SLC38A1 ABCB11 PGR GSTO1 MUC4 RPS19 ALOX5 AKR1C1 CXCL5 FAS CKS1B RPL4 SKA3 CD36 PLAAT4 SULT2A1 ZBTB20 GALNT3 MTFP1 IL6R BAX PTGS1 PUS1 AICDA MDK HBEGF ABCC1 SCT CES1 PTGS2 ABCB1 STAT3 BAK1 ADI1 CYCS FAH ITGA5 TLR3 CYP27B1 COL18A1 KLF4 CYP2C19 BIRC5 EPCAM SLC10A1 CNR1 LGALS3 ADH1A INS SIAH2 APEX1 CCL5 SQSTM1 PLAU LDHA SLC22A1 JUN S100A4 NDUFA9 ITGA1 SLC2A1 LOX ELOVL1 MKI67 CKAP4 HMGA1 CLDN1 DNMT1 HGF PTTG1 CYB5A GPT2 GPBAR1 DVL1 TIMM10 FGA NR1I3 SLC22A2 HDAC2 TRIM31 MTHFD2 PARK7 CASP9 TGFBR1 CYP7A1 GCLM AURKB AOX1 ABCG2 CTNND1 MCCC1 PRSS1 CTCFL SLC7A5 TFDP1 PARL F7 TTR CYP2D6 FASN STMN1 PRDX6 RXRA RPL3 CYP2A6 SERPINA3 ABL1 LASP1 MB NOS2 MMP11 PAFAH1B1 FTH1 TEK PDZK1IP1 HLA-DRB1 DNMT3B GRN RB1 CTNNB1 FOS SRC NFE2L2 CDK6 F13B SERPINB2 GFAP ALPP HMGB1 FLT1 ESR1 EEF1D OTC MAPK3 TGFBR2 AKT1 SLC7A11 ALB DNAJB1 ATAD2 MAD2L1 SAE1 ADH1C NDUFAF5 STAT1 HMGCS1 TXNRD1 TAC1 RARB PRSS23 B2M TNF BUB1B TPX2 GLI1 HNF4A TP53 LDLR TNFRSF10B PTPN11 ATP5F1E PPARG ERBB2 ENO1 HAO2 CDH1 CES2 ATP5F1C MAPK1 DUSP1 GBA1 CCN2 RACK1 CD55 C9 GPT AFP RAP2B TG FSCN1 MISP FGFR2 GPR35 CYP2E1 FGFR4 SNAI1 CDKN1A PAWR BBC3 CHD1L PIK3CD TNFRSF10A PDGFRA LIPA HSPA8 PPP1R15A GPC3 LIMA1 CCR5 ATG7 CFTR JAG1 ITGB3 G6PC1 FOXM1 TNC HRAS DDX17 PIK3CB PNPLA3 TUBB4B SLC22A10 UBE2C RTN4 IL6ST AMBP SPP1 PPARA IL6 VPS33B KNG1 CXXC5 TGFB1 EYA4 CASP3 MMP9 NFKB1 SIX5 BAAT SURF6 CDK5 SLC3A2 DCLK1 CYP3A4 GDF15 TIMP3 FABP5 BTN3A1 PGF MYC CCNB1 POU5F1 GPR55 METAP2 PPARD TOP2A AGT RPL28 NR0B2 CD14 EIF4EBP1 DSG2 SNAI2 LIF RAD51AP1 GTF2I MX1 SLC17A5 FANCA BCL2L11 CPS1 CRP TFF1 COX7A2 WNT5A KIF20B BCL2L1 CA9 EPHA2 CCNA2 POLR3H LGALS1 GLS TF COA6 TFRC PTEN GALNT1 ITIH2 ALAD RPL34 SLC51B FBXW7 GMPS KYNU ANXA4 PKD1 KDM1A COL5A1 ABCB4 ABCA1 EPHB2 ABCC3 BCL2 TET2 COX5A THBS2 CXCL8 RPL24 HAVCR1 SIGMAR1 LY6E CDK4 KITLG CFLAR SLC10A2 ARID1A ENG MSH6 SHH GNAS IGF2 KRT18 RARA LAMC2 CDKN2A THRSP NUDT1 ATM RRM1 MAOA CCL2 GABRB3 PCNA PAX8 RPSA IGF1R HMOX1 SLC25A6 PDGFRB F10 EGR1 CXCL3 ITPR3 MRM1 YAP1 KRT7 CYP1A1 SRSF1 DDB1 UHRF1 LGALS3BP RPLP0 TIMP2 TPD52L1 KIF14 IFNAR2 P2RX7 FMNL3 JAM3 AGRN TNFRSF9 ITGB6 HNF1A IGF1 RAB3IP CXCL12 GSTP1 ANGPTL4 SLCO1B1 GOLPH3 CXCL1 CTSD PRCP ASPM RPLP2 SERPINA1 HSPA5 IL4 MAP2K2 SLC25A13

Column: 41598_2025_19590_MOESM1_ESM.xlsx-Supplementary_Table_4-Unnamed_7
Genes (181): ITGA6 FOXM1 DNMT3B FBXW7 BCL2 IGF2 CDK4 ABCB11 CASP9 CYP2E1 PTGS1 PLAU CYP7A1 CASP3 HSPB1 ARG1 CDKN1A TNF TGFBR2 RXRA PCNA TOP2A TLR4 ENO1 CXCL8 IGF1 SQSTM1 HBEGF SHH MMP2 SNAI1 CD36 FOS ABL1 LDHA ITGB3 MAPK1 ABCG2 CYP2C19 B2M KDM1A CXCR4 WNT5A HNF4A SLC2A1 FASN BCL2L1 CYCS HMGB1 TP53 CCNB1 S100A4 AGT PTEN NR1I2 IL6 ITGA2 HSPA5 FGFR4 NR1I3 RPSA EPHA2 STAT1 HSPA4 CTSB CDKN1B PPARG TGFB1 GPT2 PTPN11 RACK1 RB1 MMP9 BUB1B NOS3 BIRC5 LOX HP RPLP0 POU5F1 CRP HDAC2 HNF1A CYP27B1 ABCB1 NFE2L2 IGF1R FABP4 SPP1 CYP2D6 JUN HSPA8 PGR INS FLT1 CYP1A1 CCL2 FGFR2 PPARD MYC GFAP MKI67 NQO1 SERPINA1 CFTR EPCAM FOXA1 NR0B2 SMAD3 ANXA5 SNAI2 TIMP3 DNMT1 AFP CCNA2 CDH1 CYP19A1 ESR1 ATM STAT3 RARA TXNRD1 GPX4 LGALS3 MMP7 PDGFRA NR1H4 TFRC FGA CCND1 GSTP1 TIMP2 NFKB1 ALB CYP3A4 CCL5 UBE2C TNFSF10 HIF1A CTSD IL1B OCLN PDGFRB EGR1 KRT18 HGF AKT1 CDK6 CDKN2A PIK3CB CDK1 CYP1A2 MAPK3 PARK7 ENG KNG1 HRAS CXCL12 ABCC2 CCN2 APEX1 PTGS2 IL10 HMOX1 ITGA5 SRC IL4 GPT SLC10A1 AURKB TGFBR1 KRT7 PPARA KITLG KRT19 TNFRSF10B CTNNB1 TTR RRM1 CLDN1 ERBB2

Column: 41598_2025_19590_MOESM1_ESM.xlsx-Supplementary_Table_5-Supplementary_Table_6_The_Stress_Degree_Betweenness_Centrality_values_of_the_PFOS_ICC_targets; 41598_2025_19590_MOESM1_ESM.xlsx-Supplementary_Table_5-Unnamed_2; 41598_2025_19590_MOESM1_ESM.xlsx-Supplementary_Table_5-Unnamed_4
Genes (327): SPARC POU5F1 INS ATP5F1E IL10 LIPA NOS2 JUN IL4 NR1H4 GPR35 FBXW7 CASP9 HJV CSF3 METAP2 AIMP2 ARG1 SLC22A1 NOS3 STAT3 ITGA2 WNT5A ABCB4 LASP1 TFF1 GNMT CDK1 SLC25A6 NUDT12 SURF6 KRIT1 CDK5 CALD1 NEMF IFNG KDR CASP14 EBF1 HES1 RPL28 NQO1 CYP7A1 DNMT3B S100A8 OFD1 CCN2 FLT4 SIRT1 RAD50 MAPK3 CYCS HMGA1 HP CCND1 BRMS1 KRT17 TET2 FOXO1 HPSE FGFR2 MPO LIF CYP3A4 SMAD3 ALPP HSPA5 DCLK1 NOX1 CTNNB1 RBM14 S100A9 ABCC3 PDZK1IP1 CDK4 MTTP NFE2L2 PTK2 ANP32E DICER1 BAX HRAS NR1H2 ID3 ALDOA FASN SLCO1B3 PCM1 CYP2E1 CDKN1B CDK6 ATF3 GBA1 PRDX6 THRSP EIF4EBP1 NEDD4 CES2 ESR1 CD36 ABCC2 NDUFB6 LAMB3 PPARA TKT ATM PIK3CB PLA2G2A CDKN1A CXXC5 PNN EEF1D PTGS2 MKI67 CYP1A1 PRKD1 HAVCR1 ZNF569 SNAI1 NFKB1 FOXO3 TNFSF10 TRIM31 CXCL8 GDF15 MME SLC2A1 SMPD1 ABCG2 HAO2 LEP CLEC2B KLF4 MAP2K2 CXCL3 ALAD ABCA1 KRT7 HGF SLCO1B1 SLC7A5 AKR1C1 MYC ALOX5 SLC38A1 CCL2 GSTO2 PARK7 ITGAV MGP EPHB2 DSG1 LDLR EPCAM TMEM138 GFAP P2RX7 MAPK1 NEK1 MMP9 DSG2 RPLP0 RARB F7 ABCC1 IGF1R PNPLA3 OCLN SULT2A1 DEFB1 ARAF BTN3A1 FOS SLC38A4 RXRA CYP1A2 SIRT3 ENPP2 ADH1A SOX9 IL1B HSPG2 CYP2D6 GALNT3 RARA DKK1 FAH AIM2 PPARG HNF4A F13B CNR1 FLT1 NAT2 TNF GLI1 SCT RAB3IP HMOX1 KAT2B TYMS PPIG GSTO1 GMPS CES1 SLC7A11 EPHX1 MMP7 BCL2 LRRK2 MAPK8 RPLP2 TP53 RPL8 FBP1 PRCP TEAD1 RRBP1 AHI1 CD14 PARP1 MTOR ANGPTL4 SLC3A2 BMP2 ZBTB20 CFTR FABP5 ACTR10 SPP1 G6PC1 HMGCS1 IL33 FABP4 PDGFRB TLR4 PGR SLC25A13 TOP2A PLK2 BMPR2 TEK CYP19A1 CEP290 CCL3 SLC10A2 CASP3 HPGD MTFP1 IL6 NR0B2 ICAM1 SLC51B ITGA6 SLC51A CYP2C9 CP ZEB1 SLC10A1 SOX2 POSTN DUSP1 IGF1 ELOVL1 OTC DVL1 CXCL1 ATRX CYP2C19 GPBAR1 LAMC2 PLAAT4 GABRB3 GNAS CTSD CPS1 CRP TGFB1 CXCL9 PRSS23 PDGFRA RACK1 NR1I2 FMR1 PGF ALK IL6ST KTN1 ABCB11 COL18A1 NCAM1 TET1 BAAT PPARD ABCB1 PKM CEP83 PLAU CYP2A6 SLC2A2 CDH1 PRKCI RPL3 ARID4A PCNA EGR1 MALT1 SLC22A2 BAK1 AXIN1 SLC22A10 ALCAM TPX2 TLK1 PTPN11 MMP2 TJP1 TBK1 PAX8 DNMT1 GCLM TTR CDK7 CLDN1 ALDH1A1 AURKB TGFBR1

Column: 41598_2025_19590_MOESM1_ESM.xlsx-Supplementary_Table_5-Unnamed_7
Genes (135): NR1H4 LRRK2 SLC10A1 CDKN1A ABCG2 CYP1A1 TEK PDGFRA MMP2 NFE2L2 CTSD ESR1 PTPN11 PIK3CB SNAI1 CYP2D6 WNT5A GFAP GLI1 PARP1 CCN2 TGFBR1 CDK4 CASP3 PPIG HGF MAPK1 RACK1 CLDN1 ABCC1 EPHX1 TLR4 PKM CYP1A2 SIRT1 IL6 POU5F1 RXRA DICER1 FABP4 CYCS PGR ABCB11 ATM FLT1 G6PC1 PPARA TJP1 ITGAV POSTN SOX9 NR0B2 HNF4A NFKB1 MAPK3 PDGFRB HRAS EGR1 RARA NCAM1 ABCB1 SLC2A1 CXCL8 IL4 KDR CYP7A1 SPP1 CCND1 MPO TNFSF10 MTOR HP HMOX1 CTNNB1 FOS MME IGF1R AURKB IL10 CYP2C9 NOS3 DNMT1 SLCO1B3 INS IL1B ALK ALDH1A1 SOX2 STAT3 MMP7 PPARG TGFB1 MYC BMP2 CYP19A1 HSPA5 PPARD BCL2 FBXW7 IGF1 PTGS2 CDK6 TNF TP53 OCLN CCL2 CRP NOS2 FOXO3 SIRT3 ARG1 ICAM1 PLAU PTK2 TOP2A NR1I2 CYP2E1 ABCA1 CD36 CDH1 IFNG LEP MAPK8 ABCC2 FOXO1 MMP9 JUN ITGA6 CYP3A4 NQO1 CASP9 SMAD3 EPCAM FASN CDK1

Column: 41598_2025_19590_MOESM1_ESM.xlsx-Supplementary_Table_6-Unnamed_1
Genes (50): BCL2 INS CDH1 CDKN2A PTGS2 NFE2L2 ATM IGF1R CTNNB1 HIF1A PPARG MAPK3 MYC STAT3 JUN CDK4 ALB MMP2 ERBB2 ANXA5 IGF1 HSPA4 IL1B FOS CXCL8 CYCS PPARA AKT1 PTEN SNAI1 IL10 ESR1 TNF TLR4 GSTP1 CCND1 NFKB1 SRC ABCB1 CXCR4 ABCG2 MMP9 HNF4A CCL2 TP53 GPT IL6 CDKN1A CASP3 TGFB1

Column: 41598_2025_19590_MOESM1_ESM.xlsx-Supplementary_Table_6-Unnamed_3
Genes (50): BCL2 IFNG CYP1A1 MTOR NR1H4 IGF1 SNAI1 LEP FOS PTGS2 SMAD3 CXCL8 TNF CCL2 ABCG2 KDR TLR4 ABCB1 MAPK1 CYP3A4 HNF4A MYC NFKB1 IL10 CCND1 IL1B PPARA CASP3 STAT3 MMP2 MMP9 CYCS HMOX1 SIRT1 CTNNB1 SOX2 TP53 PARP1 MAPK3 TGFB1 FOXO1 IL6 ESR1 JUN ICAM1 INS CDH1 CD36 PPARG CYP2E1

Column: 41598_2025_19590_MOESM1_ESM.xlsx-Supplementary_Table_12-Supplementary_Table_12_Results_of_the_multivariate_Cox_model
Genes (5): CDH1 TP53 ESR1 MMP9 BCL2
